Paper: PMC3567093
Gene lists read by software from the paper's tables and supplementary files (Rummagene). Names were converted to human gene symbols, whatever the organism studied; row order is not kept.

Column: pone.0055790.s003.xls-Sheet1-Unnamed_1
Caption: mitochondrial function regulation. Based on the putative functions in the KEGG pathway database (http://www.genome.jp/kegg/pathway.html), **Table S3**  Proteins highlighting the similarities/differences in the effect of smsDX between LNCaP and LNCaP-s cell lines. Sorted function descriptions were included in these tables. Table S3A listed forty-eight common proteins between LNCaP and LNCaP-s cells after exposure to smsDX. Table S3B, S3C listed the differentially affected proteins in LNCaP and LNCaP-s cells, separately. Proteins with mark#indicate the common proteins in Table S1.(XLS)  Click here for additional data file
Genes (61): ACADSB, ACO2, ALDOC, ATP5F1B, ATP5F1C, BLVRB, CCT2, CCT6A, CFL1, CHAF1B, CSTF1, DBT, DLD, ENAH, FGF5, G6PD, GLO1, GPD2, GSS, HADH, HIBADH, HIBCH, HNRNPA2B1, HNRNPDL, HNRNPUL2, HSP90B1, HSPA4, HSPA5, IDH2, IDH3A, IMPDH2, KHSRP, LAMA1, LAP3, LMNB1, MDH2, METTL27, NANS, PEBP1, PNPT1, PPIA, PRDX1, PRDX3, PRDX6, PSIP1, PSMB6, SSB, STIP1, STRAP, TAF15, TOMM40, TPI1, TPM4, TPT1, TRIM28, TUFM, U2AF2, UBXN1, UQCRC1, UROD, VDAC1

Column: pone.0055790.s002.xls-Sheet1-Unnamed_2
Caption: separately, were found differentially expressed in LNCaP cells and LNCaP-s cells following smsDX treatment (**Table S2A**)  Proteins affected by smsDX incubation with a fold change ≥1.2 both in LNCaP (table S2A) and LNCaP-s (table S2B) cells. Protein accession numbers from SwissProt/TrEMBL are given and “trend” indicates the direction of the change in expression level. Ctrl: control, SD: smsDX.(XLS)  Click here for additional data file
Genes (99): ACADM, ACTB, ALDOC, ATP5F1A, ATP5F1B, ATP5F1C, BLVRB, CBX3, CCT6A, CFL1, CHAF1B, CKB, CKMT1B, CSTF1, DLD, ECH1, EIF1AY, EIF5A, ENAH, ENO1, ERP29, ESD, ETFB, FGF5, FUBP1, G6PD, GLO1, GLUD1, GPD2, GSS, HADH, HIBADH, HIBCH, HNRNPA2B1, HNRNPC, HNRNPD, HNRNPDL, HNRNPH1, HNRNPK, HNRNPL, HNRNPUL2, HSP90B1, HSPA4, HSPA5, HSPA8, HSPA9, HSPB1, HSPD1, IDH2, IDH3A, IMMT, IMPDH2, KHSRP, KRT8, LAMA1, LAP3, LMNB1, MDH2, METTL27, NANS, NME1, P4HB, PARK7, PDIA3, PEBP1, PHGDH, PMPCB, PNPT1, PPA1, PPIA, PRDX1, PRDX2, PRDX3, PRDX6, PRPS1, PSIP1, PSMB6, PSPC1, RANBP1, SRSF9, SSB, STIP1, STMN1, STRAP, TAF15, TOMM40, TPI1, TPM4, TPT1, TRIM28, TUBB1, TUFM, U2AF2, UBXN1, UQCC1, UQCRC1, UROD, VDAC1, VDAC2

Column: pone.0055790.s001.xlsx-Sheet1-Unnamed_2
Caption: Mann-Whitney test. 56 proteins were found to be differentially expressed in LNCaP and LNCaP-s (**Table S1**)  Fifty -six lower expressed proteins in LNCaP-s compared to LNCaP cells (≥1.2 in fold change). LNCaP cells were cultured from androgen-sensitive LNCaP parental cells, in an androgen-reduced condition. Proteins of the parental LNCaP cells after ADT were identified by means of two-dimensional gel electrophoresis (2-DE) followed by MALDI-TOF mass spectrometric analysis.(XLSX)  Click here for additional data file
Genes (55): ACADM, ACAT2, ACTB, APRT, ARHGDIA, ATP5F1B, CBX3, CKB, CKMT1B, COMT, ECH1, EIF1AY, EIF5A, ENO1, ERP29, ESD, ETFA, ETFB, FUBP1, GLUD1, HNRNPC, HNRNPD, HNRNPH1, HNRNPK, HNRNPL, HSPA5, HSPA8, HSPA9, HSPB1, HSPD1, KRT8, NME1, P4HB, PARK7, PDIA3, PHGDH, PMPCB, PPA1, PRDX2, PRDX6, PRPS1, PSMA5, PSPC1, RANBP1, REEP5, SOD1, SRSF1, SRSF9, STMN1, TOMM40, TPI1, TPT1, TUBB, UQCC1, VDAC2
